Paper: PMC11394872
Source: Rummagene, which extracts columns of genes from supplementary tables. Genes are given as human symbols even where the study used another organism, and not in the table's order.

Column: ijms-25-09400.nxml-Table_3-Gene
Genes (5): APOE, AQP4, HMGCR, HPRT1, MFSD2A
